Source: Rummagene, which extracts columns of genes from supplementary tables. Genes are given as human symbols even where the study used another organism, and not in the table's order.

Genes (20): ADAMTS16, ALOX5, AMOTL1, ATXN7L3, CBARP, CNNM3, DAB2IP, DENND1A, FGFR1, GLI3, IGSF10, MROH5, NLRC5, OPCML, PEG3, SPOCD1, TET3, WNT5A, ZBTB7A, ZWINT
Column: Table7.xlsx-HF_vs_LF-mRNA
Caption: Click here for additional data file

Genes (25): ADAM19, ADAMTS1, ANKRD17, ARHGEF11, ATXN7L3, CACNA1C, DENND1A, DPF3, FBXO28, FOXK2, GRHL2, HIPK1, KCNE4, KCNN3, KDM4A, MAML2, MDC1, NEDD9, PAPSS2, PRLR, RAB19, TDG, UBE3C, WDR77, ZC3H7B
Column: Table7.xlsx-HL_vs_LL-mRNA
Caption: Click here for additional data file

Paper: PMC8820483
